Gene lists read by software from the paper's tables and supplementary files (Rummagene). Names were converted to human gene symbols, whatever the organism studied; row order is not kept.

Genes (6): APEX1, BRCA1, EZH2, GAPDH, PTTG1, SND1
Column: fonc-15-1678750.nxml-Table_2-Gene

Genes (7): APEX1, BRCA1, DNMT1, EZH2, PTTG1, SND1, UHRF1
Column: fonc-15-1678750.nxml-Table_4-RBP_gene

Paper: PMC12883654
